Gene lists read by software from the paper's tables and supplementary files (Rummagene). Names were converted to human gene symbols, whatever the organism studied; row order is not kept.

Genes (5): CD69, SELL, CD44, CD4, CD8A
Column: 13293_2018_Article_186.nxml--Specificity
Caption: MLN cells were stained for T lymphocytes (CD**3**)  Antibody specificationsCD3CD8CD4CD69α4β7CD62LCD44

Paper: PMC6006852
